Paper: PMC10817914
Source: Rummagene, which extracts columns of genes from supplementary tables. Genes are given as human symbols even where the study used another organism, and not in the table's order.

Column: 41467_2024_44863_MOESM1_ESM.pdf-3-Genes
Genes (20): BCL2 CCDC120 CHSY3 DLC1 DPY19L1 EID2B ENTREP3 FAM133A FAM185A GBE1 GNA14 GRM5 KANK4 MLIP NEFL NPHP1 PPFIA2 SLC7A1 SNX24 TRADD
